Paper: PMC13633253
Gene lists read by software from the paper's tables and supplementary files (Rummagene). Names were converted to human gene symbols, whatever the organism studied; row order is not kept.

Column: 12276_2026_1846_MOESM1_ESM.pdf-4-ARHGEF7
Genes (9): NEMF, SNX1, DNM2, TCF12, GSDMB, RAB12, TTC3, PHF12, NPRL3

Column: 12276_2026_1846_MOESM1_ESM.pdf-4-SYT13
Genes (9): CFAP74, PLRG1, ELP3, STAU2, STK3, FGD3, SPICE1, SP100, PTCH2

Column: 12276_2026_1846_MOESM4_ESM.xlsx-S_Table3-Unnamed_2
Genes (13): KRAS, PIK3R1, TP53, PIK3CA, RBMXL1, ARID1A, SMAD4, CDH1, WDFY4, AHNAK, MUC4, AHNAK2, MUC6

Column: 12276_2026_1846_MOESM7_ESM.xlsx-S_Table6a-Unnamed_2
Genes (38): SRF, VSTM2B, TAF8, PEX6, YIPF3, PPP2R5D, BYSL, GTPBP2, PTK7, ABCC10, RRP36, POLR1C, C19orf12, CCNE1, PLEKHF1, CNPY3, TJAP1, EGFR, KLHDC3, MED20, POP4, MEA1, KLC4, FRS3, CCND3, MAD2L1BP, PEX39, MRPS10, TBCC, CUL9, TFEB, RPL7L1, TOMM6, XPO5, MRPS18A, USP49, MRPL2, CUL7

Column: 12276_2026_1846_MOESM7_ESM.xlsx-S_Table6b-Unnamed_2
Genes (10): CNPY3, RPL7L1, KLC4, XPO5, MRPS10, BYSL, PTK7, SRF, POLR1C, PPP2R5D

Column: 12276_2026_1846_MOESM10_ESM.xlsx-S_Table9-Unnamed_2
Genes (492): OR1B1, OR2A42, CD48, ATP1A2, CCDC159, EBI3, MTNR1B, ZNF524, NEIL1, C16orf86, PCSK2, POLR3GL, UBASH3A, FOXD4L6, ZNF98, JMJD7-PLA2G4B, IPCEF1, ANGPTL7, RERGL, C17orf67, LYL1, AFF3, SFRP1, LPAR1, SORCS1, HEPACAM, GPR108, KCNK16, PTPN6, NAGPA, TBC1D10A, SAMD7, CWH43, TXK, GYPE, HOMER2, S1PR4, PLIN1, CYTIP, CAMK4, TIFAB, CASTOR1, GMIP, NCR3, PHOX2B, PTGDS, CCL11, F13A1, CD3E, UGT2B17, STAP1, OR2L13, CCM2L, ASB3, ZER1, FCER2, FCER1A, BORCS6, GFRA1, PTPN7, UBXN6, PLD4, ARRDC2, B3GALT4, FAM187B, NELL2, P2RX2, MAPK10, HSPB2, PLP1, FCRL1, LSP1, ENTHD1, TNFRSF8, ZNF257, RPL39, TNFRSF13B, FCGR2B, ZNF837, CEACAM21, LAX1, ARHGAP9, SNX20, FABP4, RNF112, EXTL1, ACER1, PYDC1, CRTAM, CARTPT, CCL19, HHIP, ANKRD44, PCDH15, CCL22, ADH7, TMPRSS15, CTDSP1, TUBB4A, ANGPTL5, TMEM100, BANK1, GNGT1, MYL5, PMM1, GPM6A, CD27, CORO1A, CCND3, PSD4, RPS29, HAO1, SCGB1C1, PRICKLE1, SYT6, CD247, MAL, C14orf180, LTA, TMIGD2, PLEKHD1, BMP6, GLP1R, CD1C, CIDEA, CASR, PLA2G2D, PTH2R, ACKR1, OR1L8, RUNX1T1, TPD52L3, TIAM1, GZMM, PLCL2, TECPR1, CYTH1, CLEC17A, BCO2, MYOT, CLEC10A, FOXD1, NRXN1, CASP12, CNTN2, FXYD6-FXYD2, TMEM219, GIMAP1, SCN7A, TMEM119, VIT, BEND4, MEOX1, ISL1, SH2D1A, KLRB1, TMEM156, BLK, RGS7, GSX2, CLEC9A, CCR7, RGS9, GZMK, ALKBH7, KRTAP10-2, SNCG, DENND2D, CADM3, GTSF1L, DEF6, LIMS2, NKG7, DERL3, SNRPN, TTC16, WBP1, SPATS1, SCARA5, MAP4K1, PTPRCAP, TTC9, PNLDC1, EEIG1, SLC25A42, SIAH3, RIC3, CSMD1, MARCHF2, LY9, PKNOX2, PSMB11, SPIB, TLR10, BRINP3, IL12RB1, UTF1, GPR162, CCR2, ECHDC2, B3GAT1, AK5, WFDC11, ELMOD3, PKHD1L1, CXCR3, TBX21, XAGE1B, FCRLA, MYL2, KLRG1, AKNA, SLC25A45, NGFR, CTNNA2, ASCL4, MYOCD, BLID, SOWAHD, PLCG2, RXRG, ZNF831, MMRN1, MUCL3, ZCCHC18, TNFRSF17, NCR2, SURF1, OSTN, TMEM72, CD5, CCR6, GP6, OR2C1, GDF7, CD6, ASB2, PCDH9, DISP3, MEF2B, PVRIG, IGF1, KCNK17, C1QTNF2, SIT1, ZNF454, CD79A, ZNF763, FLT3, KLRC3, VPREB1, RASAL3, FOXD3, MAPK4, SSTR3, LDB3, ASPA, HSPB7, DMRTC1, SLC16A2, LRCH4, MXD4, FAM78A, ART1, TPO, UXT, CLEC4C, BRI3, CACTIN, KRT24, CACNG3, PAK5, IL16, ZNF688, IQCN, GZMA, CCDC22, FRAT1, CMA1, CYP2C8, REC114, WDFY4, DRD5, BTK, SAMD3, SEC14L5, SMDT1, ACTG2, TAC1, ECRG4, DCX, MBD3L3, CERK, KCNMB2, SPMAP1, POU2AF1, KCNK12, PAX5, ACBD4, DNAH9, CNR2, IRF4, CCM2, ICAM3, ADAM33, HEMGN, KLRC4-KLRK1, GAPT, TRAF3IP3, ZNF417, HORMAD2, TRADD, IGSF10, RIMBP3C, FAM177B, GPR68, PAOX, ASTN1, TMEM200C, CST7, RPS17, ST20-MTHFS, CCL5, CD79B, CSK, TCL1B, PEX6, RASGRP2, RELN, INPP5D, CPNE5, FCRL6, SMAP2, MUC7, ZAP70, EOLA1, FCRL5, BTLA, C16orf89, CX3CR1, PNOC, PNLIPRP3, GRIA3, USP20, DBNL, HSPB6, SOX10, ATP2B3, NDP, KCNA2, DGKA, GATA1, TMSB4X, IL12B, WAS, SHISA6, NEFM, RHOH, MS4A3, RHEX, PNPLA6, SASH3, PDLIM2, RAI2, ZNF418, MYO1G, FAM180B, CEBPE, ADH1B, ADCY5, SH2B1, ITK, SAFB2, KRT222, MGAT4C, VSTM2L, LRRC18, TNFSF12, IL5RA, RAB37, FHL1, ADH1A, SCN2B, ADAM23, CCL23, VAMP2, PTGDR, TTC29, DLGAP2, NOG, CD1E, COL23A1, LONRF2, BMP10, RPL10L, CLC, IKZF1, IGSF5, TBC1D10C, SHE, GFRA2, MATK, PARP15, ITGAL, AQP7, ACADL, C11orf21, VMAC, CD40LG, ARHGEF18, HS3ST5, JAM2, FAM110D, RPLP2, C10orf67, FLRT2, TMEM229A, CD52, SEPTIN1, GPR18, IDNK, ZBTB22, SYT3, SERP2, IL10RA, DPT, MS4A1, TEKTIP1, TMEM175, GNG7, DISP1, IMPG2, ADGRG2, SSMEM1, CHI3L2, ACAP1, GKN1, DOCK2, CMTM5, KLRK1, COL4A3, TIMD4, ZNF577, ADCY8, SLC12A3, GKN2, EOMES, CD3D, MYOM1, KLRF2, PYHIN1, MCOLN2, SPIN2A, ARAF, PTK2B, PRR14, ONECUT1, MYH8, SELP, TCL1A, H3-7, CTSG, PIM2, PACRG, VPREB3, SWSAP1, DPF3, IRAG2, TESPA1, FBXO15, SNAI3, CNN1, NUGGC, CD207, FAM219B, DTHD1, ADORA2A, XKR6, MAST3, TEF, XKR4, ASIC5, LHPP, CCKAR, GCG, TCP10L, MS4A4E, RABEP2, FCRL3, LRRN2, ATP2A3, USHBP1

Column: 12276_2026_1846_MOESM11_ESM.xlsx-S_Table10a-Unnamed_3
Genes (424): RAN, NSDHL, LIN9, RBM27, NKTR, GCH1, SF3A3, DDX23, UFD1, PFDN6, SLU7, KDM1A, STAG2, POLR3B, ILKAP, KTN1, SAFB2, KDM2A, NOL10, UIMC1, MRS2, CD79A, SMC4, NELFB, ICAM1, TYW1, IRF3, SUPT5H, TIMM13, NOL9, IFT52, EEF1A1, BOP1, CSDE1, PPIL1, FEN1, SMC3, BCAM, VAPA, SAMD9, PSPC1, FBXW9, PRPF31, PSMD2, STIP1, KIF4B, NUP85, HDAC2, TERF2, EEF1G, CSN2, MTX3, TNPO3, BRD3, CWF19L1, VPS52, MAK16, TOP2A, PHF1, RCC1, CLPX, TAF10, CWC25, CELF1, CPSF2, PALS1, CUL4B, DDX24, PUM2, HNRNPU, FCRL5, HELLS, FUBP3, GRSF1, KAT8, SND1, PFDN5, XTBD1, ATP6AP2, WIZ, GRWD1, MED10, CHD4, WDHD1, KDM5B, TFAP4, XRCC1, ENSA, NME1, ACSL3, PRPF19, STAT1, XPO4, FYTTD1, HNRNPF, MCM2, TDRD7, PYCR2, FXR2, NSA2, POLR3F, ABCF1, RIOX2, ILF3, DDX17, UTP20, PTCD1, CHTOP, ABCD1, DDX4, THOC2, TPX2, DHX9, CREB1, UBXN1, NXF1, CDK1, RPRD2, POLR2C, MCM5, RBM39, BANF1, CNBP, RAB7A, MED17, IPO7, PELP1, SRSF7, IPO5, RAF1, TRPC1, NCBP3, SIRPG, BUB3, RFC2, AKAP8, CD48, ERH, NOSIP, TPR, PRPF3, MAP2, RRP36, ATXN10, ERCC4, THOC5, CSTF2, MX1, NUP88, FBXO6, CPEB4, RIC1, CHD3, RAD50, MCM6, TSR1, PABPC1, SRPRA, CLPB, FABP9, PTBP1, DDX3X, PSME4, SAA2, SURF2, TOP2B, HNRNPK, TTC17, PCBP1, KRI1, SLC61A1, PPT1, ERCC3, RBM4, VRK1, PARP1, SUMO3, TRIM28, CFDP1, TIMM50, ACACA, UBE4A, PSMD7, GOSR1, SYMPK, BUD31, HGFAC, OAS3, UTP11, UTP4, PLK1, DDX5, SGPL1, CCDC6, PPAN, MZT2B, CSE1L, ESS2, RPAP1, DDX6, XRCC6, DHX8, HNRNPC, AJUBA, SSRP1, TAF15, NAA25, PRMT1, SF3B2, NOL11, RTKN, LUC7L, KIF2A, TEAD3, LSG1, ARMC6, SF3B1, MTREX, TOP1, MSH2, SRSF6, XPO5, PSMD8, PHF3, ARL5A, MKRN2, SAAL1, CHAF1A, NUP98, RBMX, SCD5, UTP15, SRSF8, CELF2, PTBP3, ADAR, SET, ASNS, TFB2M, RFC1, ACLY, MRE11, RFC4, IMP4, IPO4, BPTF, RPN1, DPP3, CBL, CKAP5, SRRT, SON, RSF1, FXR1, RAB30, PCF11, PRKDC, ZC3HC1, PLD3, RFC5, KIF11, BCL7A, KCTD3, GLDC, NOP2, HLA-DRB4, PYHIN1, CHD5, HMCES, PHF5A, LRCH3, CSTF3, HYPK, LTN1, CKAP2, ORC3, NASP, ORC5, CEBPZ, SETD2, PHF6, PCBP2, VBP1, TAP2, PEX16, PSME3, STRN3, MCM7, API5, NSRP1, ING1, AAMP, ZPR1, RBM14, HSF1, TBCB, ISYNA1, U2AF2, HMGA1, DHX57, MSH6, CCNT1, DDX3Y, DDX50, TTC1, ELP4, PRKX, ZFR, MRTO4, TRIM24, PBX2, KNOP1, TP53RK, DDX46, BAZ1A, CDC40, SF3A1, PTPN2, MX2, SERPINE1, RPAP3, PSMD6, DERL1, TGS1, PPWD1, EIF3A, FUS, RBM12, RIC8A, EIF3L, RBX1, CMC2, TBL3, DOCK2, DHX36, CCN6, MAIP1, FBXW11, ABCE1, DDX27, NCOA5, RHOT2, EED, MED4, ESF1, MPHOSPH10, AP1S3, MED23, TRAF4, NUDT21, NOL8, PIGU, CENPU, PPIL4, CPSF7, EIF3H, MATR3, GTPBP4, IFT88, MDN1, PRORP, SUPT6H, NAB2, CENPF, ACACB, RUNX1, MOV10, PARP9, TUFM, RIPK2, APEX1, TMX2, TEX10, FUBP1, RBM3, POLR2D, PARD3, IL3RA, TP53, CHD7, TOMM34, MCM4, PARN, DENR, PUS7, CDK2, DHX30, MCTS1, EGLN1, DHX37, MED1, ZNG1A, CCT6A, CCAR1, TRMT6, EIF2A, UBE2C, AIF1L, SPECC1L, RTF2, PELO, LARP7, WDR3, EIF3F, MTCL2, BRD1, PARG, PCBP3, COPS7B, SPAG5, POLR3A, RBM22, NKRF, UBR5, DCAF6, NUP93, DDX1, TMA7, PLCG1, TIAL1, HNRNPM, KPNB1, EIF3E, DHX16

Column: 12276_2026_1846_MOESM12_ESM.xlsx-S_Table11a-Unnamed_18
Genes (893): NCOA7, BCHE, PATJ, SPOP, LRRC7, HIBCH, TRDN, C2orf80, PHACTR2, DHX35, MSRA, ABCC11, ADAP1, GPC5, RABGAP1L, KIF16B, FAM227B, ANK3, SRRM4, MLLT10, MDGA2, MARK4, LAMA2, MAGI2, CRACDL, CEP126, TENM3, SLC14A1, SNX29, PCDH9, SLC25A16, ZBTB34, MFSD6, MAP3K19, ARHGAP31, LRRTM4, KIF18A, DPY19L3, TAOK3, TMEM178B, AGO2, CPQ, SMARCAD1, PPARGC1A, HIBADH, CAMKMT, ZHX3, ACBD5, PDGFC, CD36, BCAT1, ZBTB44, SLC10A7, KIF26B, GALK2, CPNE8, ATAD2B, PTN, IMPG1, TRPC7, DZANK1, PPP2R5E, SLC35G2, NDUFA8, CFAP299, DOCK3, RARB, AP5M1, CDADC1, SORCS1, DCC, LRP1B, NKAIN3, PPHLN1, FRMPD4, ADAMTSL1, ICOS, OXR1, HDAC10, LRCH1, SEMA3E, BZW2, FHOD3, NTPCR, ZZZ3, TLE3, PGR, MALRD1, PHF20L1, NEGR1, NELL2, WASF1, KCNC2, SLC22A23, PRKD1, TEC, GALNT1, TSC22D3, KCNIP4, VPS36, CADPS, STAG1, BAIAP2, KATNAL2, ANGPT1, OPCML, VWC2, FOXP2, ANKHD1-EIF4EBP3, NUB1, FARS2, ZSWIM6, WWOX, PPP1R42, TCF7L1, HERC4, MYT1L, MTDH, SAMD12, AOAH, ERC2, PARD3, VPS13B, GTPBP1, ZNF273, NAF1, RASSF8, PODXL2, TMEM117, GXYLT1, KCNT2, PARD3B, RASAL1, MYO9A, ITIH5, FSD1L, CBR4, SUPT3H, DOK6, TTC21B, TOP1, MTCL2, EPHA6, KANSL1L, CACNA2D1, CHST9, KCNH1, MITF, SLC40A1, LYN, MYO16, GADL1, SLC9B2, CELF2, RALYL, PSME2, OTOG, SCN1B, NXPE4, LPL, GPM6A, FRMD4A, GHITM, NTM, CCDC88A, SMAP1, GMPS, ADGRL4, FMN2, LRRC2, APELA, SVEP1, PAK2, WDR93, SLC35D1, PXDN, RPS6KA6, PDE3B, INPP5F, BNC2, CHD7, RGS7, PASD1, IMMP2L, ADAM29, DCDC1, KHDC1, ADAMTS12, C9orf72, LNP1, RIMS1, WDR44, CLSTN2, ELOVL6, RBFOX1, SDK1, PDE1C, PDE4D, HTRA1, PRKN, SLC4A4, HDAC8, NEK11, ADAMTS14, ANO4, SMYD3, COL14A1, FRYL, ADGRB3, GRID2, KCNK10, EYS, SULF1, GAREM1, DNAH14, ARHGAP20, PPEF1, ACMSD, PLD5, PGM5, POU6F2, PCDH15, MRE11, DCDC2C, HSD17B11, MAPRE2, SPATA6L, LTN1, PDK2, ZSCAN30, RYR2, SNX31, USP6NL, MYH15, SLIT3, GTF2H3, WDR64, CD82, NCK2, NLGN4X, SLC6A2, ENTREP2, PAK5, NT5C2, TAFA2, ZBTB20, MTUS2, SCN2A, TMTC2, MPP7, KHDRBS2, SCAPER, RTL4, ZDHHC15, ERC1, TSPAN12, TMEM245, KMO, GRIA2, KCNB2, HMGB1, ADAMTSL3, SERPINB11, ZBTB16, TMEM200A, CDK6, NFIL3, CLVS1, THSD7A, ANTXR2, XRCC4, TIPARP, KIAA1217, C1orf94, MVB12B, SLC15A4, CNBD1, OXCT1, LMO7, CEP135, LDB3, TENM2, UBQLN1, ZNF644, MGRN1, PCDH7, CCDC150, ZNF423, THSD7B, RGS5, ASCC3, GASK1B, PIBF1, ABCA5, CCSER1, ESRRG, STPG2, NTNG2, CPPED1, PID1, NT5C3A, NLGN1, PIGN, CALB1, CENPC, TOR1AIP1, ANXA5, SPOCK3, PDZD8, GPR155, WDR27, DENND2C, TACC2, HLCS, AUTS2, ATP2B2, FREM2, EIF3H, ATCAY, TBX2, MEIS1, UNC13C, TUSC3, VRK2, ARHGAP24, MGAT4C, RNF125, ARHGAP15, ARHGAP26, GSTM3, PDE10A, HMCN1, ATRNL1, GNAO1, GABRG3, PHACTR3, DDX10, EXT1, AVEN, CNTN3, TMEM135, POLE4, MAP6, ERBB4, CSMD1, ADAM23, CFAP47, AQP9, TMEM232, VPS26A, RELN, GSK3B, PAPPA2, ARMC1, ZNF804B, FAM135B, MSH3, NBEA, TFDP2, OR51B5, EPB41L2, HEATR5B, BRCA2, PLEKHM3, ALCAM, DMD, PBX3, FGF14, SDCCAG8, PTH2R, RORA, DNAH11, SUCO, CEP85L, SEPTIN9, CYSTM1, CERS6, CPA6, CAMK2D, ACACA, ARB2A, COL25A1, PPP1R16B, TMEM132C, SIM1, ZFPM2, UTRN, MOCOS, CHRM3, WDR7, IQGAP2, KCNK2, CDH12, KAZN, STYXL1, SATB2, MBNL2, PDE4DIP, DNAH7, APOOL, DLGAP2, LRBA, UBR2, STRN, NKAIN2, PKHD1, PLXDC2, VAPA, WWC2, UBL3, C14orf39, NUP133, FAF1, CRYL1, TCEANC2, NCKAP1, SLC25A13, HDAC9, BPIFA3, ADAM22, LINGO2, ADGRL2, CLIC5, NPAS3, PDZRN4, SLC9A9, SUPT20H, SGK1, NALCN, RASAL2, NAALADL2, SORBS2, MEF2C, TCF7L2, PTGR2, CA10, DOK5, FCRL2, CARMIL1, NRXN1, DCLK2, PCGF5, CES5A, FHIT, SEC11A, MYRIP, ZPBP, RSPO3, COL11A1, CCDC171, MCM9, SMG5, MCU, LARP1B, HNMT, CCDC85C, PARVA, POLE2, EGFLAM, ACTR5, IGSF10, SPG11, NRG2, SLC25A21, ARHGAP18, CNTNAP5, CHST11, ATG2B, DAB1, CALN1, PTPN3, GABRB2, CLEC12B, TGM2, CTNND2, GPC3, MARCHF11, JPH2, NME7, ST6GALNAC3, PRIM2, DACH1, TAFA1, HECTD4, GDNF, UNC5D, NF1, SIPA1L2, CDH2, USP28, CHGA, KLHL1, KSR2, ZNF212, GLT1D1, PARP6, MAP7, MBP, DUSP22, BICDL1, MFHAS1, GPC6, LHFPL6, NMBR, L3MBTL4, RUNDC3B, C1GALT1, C5, PPP1R12A, FBXL7, FBXO5, SPTB, TLN2, SLC17A5, KCTD8, NEMF, DLEU7, SEMA3A, MAPK10, ABI3BP, ADAM32, DCLK1, NPR3, PPM1H, MTHFD2L, CDH18, GCNA, STYK1, PDILT, SLC26A5, SYNPO2, BTBD9, RERG, HPS4, CNTNAP2, TAF4B, RTTN, SUCLA2, PRUNE2, DGKH, NRG1, TOX, NCAM2, DLC1, SYNDIG1, ALPK2, PER2, CEP128, DST, CDH17, CTNNA2, PALLD, SBSPON, PWWP2B, HDX, PPP1R1C, TBC1D5, PXYLP1, FBN1, DPYSL3, DACH2, ELP1, QKI, GLRB, KIRREL3, AHI1, TYR, ABCA13, PTPRE, AGMO, LRRC3B, RIC1, EXD1, GABRR2, ROBO2, NYAP2, DPP10, MAGI1, SEMA5B, PRKCE, CNTN4, GALNT8, PIK3C2A, CCDC191, TMEM74, PEX5L, DIAPH2, PRDM5, CDK14, SLC6A15, AAK1, POT1, SPATA16, RBMS3, NELL1, ADGRL3, BCAR3, ZNF831, B3GAT2, SNX24, PDLIM5, DTHD1, RNF4, TTC5, SLCO5A1, SHLD2, CDH13, LRFN5, DNER, CDH8, PDE1A, ELAC2, KCNQ3, ITSN1, DPF3, ZNF570, LRRIQ1, KIAA0825, KCNH7, UTS2B, PAX2, KLHL7, MED4, SSPN, PSPC1, GRIK2, DIP2C, NRG3, CNTN5, IL23R, PRKCB, FMN1, SERF2, ZCCHC2, SERPING1, MAP4K4, LONRF3, DOCK7, KCNQ5, OR2AJ1, CHM, CDK15, PRKCH, OCA2, SENP6, AIRIM, ASAH2B, MED13L, UBE2E2, PTCHD4, BBS7, ABHD10, ATOSA, GRM7, CSMD3, PLS3, ARHGEF3, SLC44A1, SAR1A, CCDC91, P2RX7, SERPINB8, CTNNA3, PRKCQ, IL1RAPL1, XIRP2, GLRA2, DENND4C, NCKAP5, SYNPR, PCSK2, SLC30A8, GRM5, MIMS1, AMPH, HAT1, ANKS1B, RIMS2, APAF1, PCLO, NFKBIZ, UBE3D, PROK2, EDIL3, LMCD1, GFRAL, CORIN, GRB14, ADCY2, SUGCT, SHISA9, PDZD2, GABRG1, PRICKLE1, STRN3, SEMA5A, DTX1, FOXN4, ST18, BICRA, FCGR2C, TRIM58, LRRC40, FRAS1, FAT3, TFAP2D, CHRNB3, GLUD1, BMPR1A, DDAH1, DLGAP1, TIAM1, LNPK, ANKRD62, MYO18B, GLI3, CR1, KIF6, IGSF3, ADAM18, IDH3A, HOOK3, DPP6, DNA2, PXDNL, TRAPPC8, BICC1, ATP8A1, UCHL3, ERI1, SDF2, CEP70, RNGTT, TOGARAM1, MYO5B, TPD52L1, DGKI, FSTL5, SPAG16, JAK2, AGT, RAB3C, MAP3K5, RAB9B, HACE1, SNTG1, GEMIN5, RBM25, SGCZ, TNR, NDFIP2, GSTCD, FAM20A, TMEM59, MYO6, FANCL, PHYHIPL, ADAMTS20, BTBD16, EXOC4, MFSD8, CLEC16A, RNF217, GRM8, VPS50, GRIP1, DLG2, EYA4, ADGRV1, FAM13A, SLIT2, CAB39L, ZNF248, TSHR, SEMA6D, STX2, ZNF519, DTNB, GYPC, ATP6V1H, FBXL17, OSBPL9, KCNMA1, SFMBT2, MSH2, STEAP1B, GREB1L, EFNB2, POTEF, BPIFA1, PARM1, HYCC2, INPP4B, TENM4, LSAMP, COG7, DPY19L4, TYW1, MEF2D, MAP3K21, GALNTL6, ALK, EIF3E, SPO11, ZNF385B, DUSP19, RAP2A, KIF27, SOX5, DGKB, IL1RAPL2, GPD2, ADCY6, ELMO2, STAU2, EPHA3, CCDC102B, MAML2, NOX4, GBE1, PACRG, NT5DC1, ZNF804A, FRY, GALC, DNAJC13, HS3ST2, HNF4G, CDCA8, DCAF8L2, FXR1, CCN1, PPP3CA, UNC5C, SUCLG2, RC3H2, GPR141, GRK1, ALG13, AKAP7, NRXN3, LIMCH1, PIGK, CADM2, TRPS1, ENOX1, ANKRD6, SART3, DECR1, CCDC60, NAV3, ELMO1, COL22A1, CD63, BMAL1, TRPC4, GLIS3, CACNB4, RALGPS1, MUC19, SERPINA3, DAB2IP, ATG10, ZNF536, CADM1, GABRA3, SPAG1, LRRC69, EMCN, FER, KLRD1, CRB1, GSDMB, PLBD1, CEP78, DYNC2H1, GABRA6, OR2L13, LRRC4C, ASAP1, DOCK5, SESN3, TJP1, PTPRD, SMC3, TRAPPC9, ABRAXAS2, IL21R, GOLIM4, ELAVL2, CDH6, CHMP2B, SLF1
